Paper: PMC8674689
Gene lists read by software from the paper's tables and supplementary files (Rummagene). Names were converted to human gene symbols, whatever the organism studied; row order is not kept.

Column: fimmu-12-748585.nxml--Parameters_pg_ml
Caption: except for IL-5, IL-17F, and IL-22 ( Figures 2B–D , Supplementary Figures 1A–H and **Table 2**)  Analysis of the difference between infected and uninfectedIL-4IL-5IL-6IL-8IL-10IL-12P70IL-1βIL-2IFN-γTNF-αTNF-βIL-17AIL-17FIL-22
Genes (8): IL10, IL17A, IL17F, IL2, IL22, IL4, IL5, IL6
